Source: Rummagene, which extracts columns of genes from supplementary tables. Genes are given as human symbols even where the study used another organism, and not in the table's order.

Genes (11): CITED2, COL9A3, DNAH9, FOXF1, GATA6, HDAC9, MYH7, NIPBL, NOTCH1, PRNP, SCN5A
Column: 13023_2021_2167_MOESM1_ESM.docx-0-Gene
Caption: As for quality control standards, we required an average sequencing depth of ≥ **1**  Additional file 1. Supplementary table 1. The specific primer sequences of Sanger sequencing

Genes (14): CITED2, COL9A3, DNAH9, FOXF1, GATA6, GLI3, HDAC9, MYH7, NIPBL, NOTCH1, PRKD1, PRNP, SCN5A, SOS2
Column: 13023_2021_Article_2167.nxml--Gene
Caption: After informed consent was obtained, **5**  Detection of variants in fetuses with CHD using WESGLI3SCN5ANIPBLFOXF1GATA6MYH7CITED2NOTCH1COL9A3PRNPHDACDNAH9CCD22PRKD1p.R1346Wp.P923LSOS2

Paper: PMC8729135
